Gene lists read by software from the paper's tables and supplementary files (Rummagene). Names were converted to human gene symbols, whatever the organism studied; row order is not kept.

Genes (5): IL27RA, CXCL11, PI3, OGN, CXCL9
Column: BMRI2022-7356992.nxml--Gene
Caption: be included in the risk model. And their coef was calculated in this way (**Table 1**)  Risk genes' coef in the prognostic risk modelPI3CXCL9CXCL11OGNIL27RA

Paper: PMC9050317
